Paper: PMC3174177
Gene lists read by software from the paper's tables and supplementary files (Rummagene). Names were converted to human gene symbols, whatever the organism studied; row order is not kept.

Column: pone.0024745.s007.xls-Sheet1-Unnamed_3; pone.0024745.s003.xls-Sheet1-Unnamed_3; pone.0024745.s009.xls-Sheet1-Unnamed_3; pone.0024745.s004.xls-Sheet1-Unnamed_3; pone.0024745.s015.xls-Sheet1-Unnamed_3; and 9 more
Caption: of the logistic regression were consistent with the results of the contingency table analysis (**Tables S7**)  Symptomatic vs. asymptomatic logistic regression analysis results for dominant model of inheritance. (XLS)  Click here for additional data file
Genes (78): IRF3 IRF1 IRF5 IFI27 OAS2 CD40 ICOSLG CD209 JAK1 PDCD1LG2 IFIT1 FCGR2A CREB3L1 MYD88 CTLA4 OAS1 IFIH1 GZMB CD58 CD28 VDR SOCS1 TLR9 IDO1 PDCD1 NFKB1 IL10 CXCL10 TRAF6 CD2 FADD RNASEL IL10RA CLEC4C TICAM1 CASP3 PRKRA EIF2AK2 CD86 IFITM2 IFNGR1 IFNAR1 OASL CD81 IRF9 TNF TNFSF14 JAK2 TIRAP STAT2 TBK1 CCR5 CD274 CD80 PLAAT4 IRF7 GZMA IFITM1 IFNB1 CCL2 MX1 TRAM1 ICOS IRAK4 PRF1 TRAF1 THAP12 PTX3 IFNG FAS STAT1 MBL2 TLR3 IFNGR2 CLEC4M OAS3 SOCS3 IFIT2

Column: pone.0024745.s019.xls-Sheet1-Unnamed_3; pone.0024745.s018.xls-Sheet1-Unnamed_3
Caption: multiple tests for each model of inheritance are reported in Tables S2–S15 and S18, **S19**  WNE/P vs. WNF/M allelic contingency table analysis. (XLS)  Click here for additional data file
Genes (83): CLEC4M ICOS CCR5 CREB3L1 GZMB NFKB1 FAS TLR3 IFNGR2 TNF PDCD1LG2 CD28 VDR IFNG IFNB1 PLAAT4 IL10 TIRAP PDCD1 CXCL10 STAT1 TRAF1 IRF9 CD58 MBL2 SOCS1 IFITM2 FCGR2A CD274 IRF5 IL10RA IRF7 MX1 IRAK4 IFITM1 OASL GZMA IRF3 TRAM1 CLEC4C IFI27 SOCS3 TBK1 IDO1 CTLA4 CD40LG TICAM1 JAK2 IFNGR1 OAS1 THAP12 IFNAR1 PRKRA IRF1 RNASEL CD2 CASP3 TLR8 PRF1 SAT1 JAK1 CD209 CD80 ICOSLG TRAF6 TLR9 TLR7 EIF2AK2 CCL2 CD40 STAT2 CD81 IFIH1 PTX3 IFIT1 MYD88 CD86 OAS2 CXCR3 FADD OAS3 IFIT2 TNFSF14

Column: pone.0024745.s001.xls-Sheet1-Unnamed_3
Caption: In total, 384 SNPs were genotyped using an Illumina custom oligo pool assay (OPA) (**Table S1**)  SNPs included on the Illumina Custom OPA. (XLS)  Click here for additional data file
Genes (84): CTLA4 IFI27 TLR7 PRKRA FCGR2A MBL2 JAK1 OAS1 EIF2AK2 CCL3 IL10 NFKB1 TRAF1 IRF3 PDCD1 CXCR3 RNASEL JAK2 IFIT1 TIRAP MX1 CCR5 IFIT2 TRAM1 IFNG IRF7 CLEC4M CREB3L1 SOCS1 VDR CXCL10 PRF1 IRF9 CD58 GZMA FADD TNFSF14 IRF1 TLR8 CD28 MYD88 PDCD1LG2 TRAF6 OAS3 CD80 TICAM1 CD40LG TNF CLEC4C IFITM2 IL10RA CD81 PTX3 ICOSLG CD40 CD274 STAT2 IRF5 CD209 GZMB IDO1 FAS TLR9 ICOS IFNGR2 CD86 IRAK4 IFNGR1 STAT1 TBK1 IFNB1 IFITM1 PLAAT4 CD2 SAT1 IFIH1 THAP12 SOCS3 CCL2 OAS2 OASL IFNAR1 CASP3 TLR3
